Source: Rummagene, which extracts columns of genes from supplementary tables. Genes are given as human symbols even where the study used another organism, and not in the table's order.

Genes (8): ATP5PF F10 F2 F3 F5 F7 F8 F9
Column: pharmaceutics-15-01480.nxml--Formulation_Code
Caption: carried out by changing the temperature, time, and volume of the reaction vehicle (DMF) (**Table 2**)  Optimization of cross-linking reaction conditionsF1F2F3F4F5F6F7F8F9F10

Paper: PMC10223291
